Paper: PMC11320884
Gene lists read by software from the paper's tables and supplementary files (Rummagene). Names were converted to human gene symbols, whatever the organism studied; row order is not kept.

Column: 13059_2024_Article_3351.nxml-Table_1-CRISPR_target
Genes (18): CCND1 CDK6 DDX17 DDX39A EIF4A1 FKBP4 FRZB HLA-C HLA-F ILF2 IRF4 NONO PABPC1 PPIA RAB27A SERPINE2 SMAD4 TMED10

Column: 13059_2024_3351_MOESM1_ESM.xlsx-TableS1-KO_Targets
Genes (19): ASH1L BRD9 EIF2AK1 KMT2A MBD2 MLLT10 PAK4 PLEC POLK RB1 RBM48 SIX6 STAG2 TFAM TP53 UGP2 YTHDF2 ZEB1 ZNF91

Column: 13059_2024_3351_MOESM1_ESM.xlsx-TableS3-CRISPR_target_GS
Genes (43): CCND1 CCND2 CD151 CD274 CD63 CDK6 CTSB CTSD CTSL DDR1 DDX17 DDX39A EIF4A1 EMP1 FKBP4 FRZB HASPIN HLA-A HLA-C HLA-F HNRNPA1 IFNGR2 ILF2 IRF4 JAK1 KDR MFGE8 MIA NONO PABPC1 PPIA RAB27A S100A6 S100B SERPINE2 SERPINF1 SLC25A13 SMAD4 TFAP2A TMED10 TRIM22 TSC22D3 VAT1

Column: 13059_2024_3351_MOESM1_ESM.xlsx-TableS3-Paralog_GS
Genes (102): ADAR BACE2 BMP1 CCNB2 CCNE1 CCNO CDK1 CDK11B CDK16 CDK5 CDK7 CDK9 CDKL5 CTSB CTSZ DDR2 DDX17 DDX19A DDX21 DDX23 DDX24 DDX28 DDX41 DDX42 DDX50 DDX54 DDX56 DDX59 DDX6 EGFR EIF4A2 ELAVL1 EMP2 EPHB4 F3 FCGRT FER FKBP14 FKBPL FZD1 FZD2 HLA-B HNRNPA3 IGF1R ILF3 IRAK1 IRF1 IRF3 MET MIA3 NETO2 PPIE PPIF PPIL1 PRKRA PRP4K PSPC1 PUF60 RAB11A RAB11B RAB14 RAB1A RAB20 RAB27B RAB33B RAB34 RAB38 RAB5B RAB7A RBM23 RBM45 RNF135 RTN4IP1 S100A16 S100A7 SERPINB1 SERPINB7 SERPINB8 SERPINI1 SF3B4 SFPQ SFRP1 SLC25A11 SLC25A4 SMAD1 SMAD2 SYNCRIP TARBP2 TARDBP TFAP2C TMED1 TMED2 TMED3 TMED7 TMED9 TRIM25 TRIM7 TSC22D1 TSPAN1 TSPAN6 ULBP2 ZFR
